Paper: PMC10804483
Source: Rummagene, which extracts columns of genes from supplementary tables. Genes are given as human symbols even where the study used another organism, and not in the table's order.

Column: 40478_2024_Article_1723.nxml-Table_1-Gene
Genes (10): CTC1, GIGYF1, GNAQ, MTUS2, NRAS, POM121, PTPN14, S1PR3, SPOPL, ZNF208
